Paper: PMC12879394
Gene lists read by software from the paper's tables and supplementary files (Rummagene). Names were converted to human gene symbols, whatever the organism studied; row order is not kept.

Column: 13195_2025_1951_MOESM2_ESM.xlsx-ST2-Supplementary_Table_2_Individua_inflammatory_protein_Cox_proportional_hazard_models_and_Schoenfeld_residuals; 13195_2025_1951_MOESM2_ESM.xlsx-ST2-Unnamed_7; 13195_2025_1951_MOESM2_ESM.xlsx-ST2-Unnamed_14; 13195_2025_1951_MOESM2_ESM.xlsx-ST2-Unnamed_21; 13195_2025_1951_MOESM2_ESM.xlsx-ST10-Unnamed_1
Genes (728): A1BG ABO ACE ACHE ACP1 ACRV1 ACTN4 ACYP1 ADA ADAM12 ADAM23 ADAMTS1 ADAMTS4 ADD1 ADGRD1 ADGRE2 ADH1B ADIPOQ AFAP1 AFM AGER AGRN AGRP AGT AHSG AKAP12 AKR7L ALDH3A1 ALPI AMBN AMN AMOT ANGPT1 ANGPTL2 ANGPTL4 ANKMY2 ANXA1 ANXA11 AOC1 APCS APOA1 APOA2 APOA4 APOB APOC1 APOD APOE APOF APOL1 APPL2 ARHGAP45 ARHGEF12 ARNT ARTN ASGR2 ATP5IF1 ATRN AXIN1 B2M B4GALT1 BABAM1 BACH1 BAG4 BANK1 BCHE BCL2L11 BCL2L15 BCR BID BLNK BMP10 BMPER BNIP3L BSG BTD BTN2A1 BTN3A2 C1QA C1QL2 C1QTNF5 C1QTNF9 C1R C1RL C1S C1orf56 C3 C5 C6orf58 C7 C8B C9 CA8 CACYBP CASP2 CASP9 CAT CCL11 CCL13 CCL17 CCL20 CCL21 CCL22 CCL23 CCL24 CCL25 CCL26 CCL28 CCL3 CCL4 CCL7 CCN2 CCNE1 CD160 CD200 CD200R1 CD22 CD226 CD244 CD276 CD300A CD36 CD3G CD4 CD40 CD40LG CD48 CD58 CD5L CD6 CD7 CD70 CD72 CD79B CD83 CD84 CDON CDSN CEACAM21 CEBPA CELSR2 CEMIP2 CEP164 CFB CFD CFH CFHR2 CFHR4 CFHR5 CFI CFP CHAD CHRDL1 CKAP4 CLEC12A CLEC3B CLEC4A CLEC4C CLEC4D CLEC4G CLEC7A CLIP2 CLSTN2 CLU CNTNAP2 COL5A1 COL9A1 COLEC12 CPA4 CPB2 CPOX CR1 CRELD1 CRELD2 CRHBP CRIM1 CRISP3 CRKL CRLF1 CSF1 CSF1R CSF2RB CSF3 CSF3R CSH1 CSNK1D CST1 CST7 CTBS CTRC CTSC CTSE CTSO CXADR CXCL1 CXCL10 CXCL12 CXCL14 CXCL17 CXCL3 CXCL6 CXCL8 CXCL9 DAAM1 DAG1 DAND5 DAPK2 DAPP1 DBH DBN1 DBNL DCTD DDI2 DDX39A DDX4 DECR1 DENR DFFA DGKA DGKZ DIPK2B DNAJA2 DNAJB2 DNAJB6 DNER DNPH1 DPP10 DTD1 ECM1 EDAR EDNRB EGF EGLN1 EIF4E EIF4G1 EIF5A ENAH ENPP5 ENPP7 EP300 EPCAM EPHA1 EPHA4 EPO ERBB3 ERMAP ERP29 ESM1 ESR1 EVI5 F10 F11 F12 F13B F2 F2R FABP1 FABP9 FASLG FCAR FCN1 FCRL2 FCRL3 FCRL6 FGA FGF12 FGF16 FGF19 FGF2 FGF20 FGF3 FGF5 FGF6 FGFR4 FGL1 FIS1 FKBP1B FLT3LG FN1 FOLH1 FOXJ3 FOXO1 FST FSTL3 FUOM FXYD5 GAD2 GAL GALNT3 GAPDH GBP2 GC GCHFR GHR GIMAP7 GIPR GIT1 GLA GLI2 GLOD4 GLRX5 GMPR GMPR2 GNPDA2 GOPC GP5 GPI GSN GSR GZMA GZMB HCLS1 HDAC8 HEG1 HEXIM1 HGF HGFAC HIF1A HMCN2 HPCAL1 HRG HS6ST2 HSD11B1 HSPA1A ICA1 ICAM4 IDO1 IDS IFNG IFNGR1 IFNLR1 IGFL4 IKBKG IL10 IL10RA IL10RB IL11 IL12B IL12RB1 IL12RB2 IL13 IL15 IL15RA IL16 IL17A IL17C IL17D IL17F IL17RB IL18 IL18R1 IL1A IL1B IL1R2 IL1RN IL2 IL20 IL20RA IL20RB IL21R IL22RA1 IL24 IL2RB IL31 IL31RA IL32 IL33 IL36A IL36G IL36R IL3RA IL4 IL4R IL5 IL5RA IL6 IL7 INHBB INSR IRAK1 IRAK4 ISM1 ITGA11 ITGA2 ITGA6 ITGAL ITGB6 ITIH1 ITIH4 ITM2A JAM3 JCHAIN JUN KDM3A KLK7 KLKB1 KLRB1 KLRD1 KLRF1 KRT19 KYNU LAIR1 LAMA4 LAMP3 LAP3 LAT LATS1 LCAT LGALS3BP LGALS4 LGALS9 LGMN LHPP LIFR LILRB4 LMOD1 LPA LRG1 LRIG3 LRRN1 LSP1 LTA LTBR LTO1 LY6D LY75 LY9 LYVE1 LZTFL1 MANF MAP2K6 MAPK9 MARS1 MATN2 MBL2 MCEMP1 MDH1 MEGF10 MEPE MERTK METAP1D MFAP4 MGLL MGMT MILR1 MKI67 MLN MMP1 MMP10 MOCS2 MPIG6B MRC1 MRPS16 MST1 MTDH MVK MXRA8 MYO9B MYOM3 MZB1 NAGA NAGPA NBN NCF2 NCK2 NCLN NCR1 NDUFA5 NECTIN1 NEDD4L NEDD9 NELL2 NEXN NFASC NFAT5 NFATC1 NFATC3 NHERF1 NHLRC3 NME1 NME3 NPHS1 NPHS2 NPPC NRGN NRTN NT5C3A NTF3 NUB1 NUDC NUMB NXPH3 OLFM4 OMD ORM1 OSCAR OSM PADI2 PALLD PAPPA PARP1 PAXX PCBD1 PCDH1 PDE5A PDGFB PDIA3 PDLIM7 PDZK1 PENK PEPD PER3 PF4 PGA4 PGF PGLYRP2 PGR PHYKPL PI16 PIK3AP1 PIKFYVE PINLYP PKLR PLA2G4A PLAUR PLCB1 PLG PLXNA4 PNLIP PNLIPRP2 PNPT1 POF1B POLR2A PON1 PON3 PPBP PPL PPM1B PPP1R9B PRDX2 PRDX3 PRDX5 PREB PRELP PRKAB1 PRKCQ PRKG1 PROK1 PROS1 PRR4 PRR5 PRSS22 PRSS8 PSIP1 PSMG3 PSMG4 PSPN PSTPIP2 PTGES2 PTH1R PTP4A3 PTPN6 PTPN9 PTPRM PTRHD1 PTX3 PZP QSOX1 RAB37 RAB6A RABEP1 RABGAP1L RALB RAP1A RBPMS REG4 RELB REPS1 RGS8 RICTOR RIDA RLN2 RNASE1 RNASE4 RNASE6 RNF168 RNF31 ROBO1 RPA2 S100A13 SAA4 SAMD9L SCG3 SCGB1A1 SCGB3A1 SCGB3A2 SCGN SCRIB SCRN1 SDK2 SELENOP SELL SELPLG SEMA3G SEMA6C SERPINA1 SERPINA3 SERPINA4 SERPINA5 SERPINA6 SERPINA7 SERPINB8 SERPINC1 SERPIND1 SERPINF1 SERPINF2 SERPING1 SERPINI1 SFRP4 SH2D1A SHBG SHH SHMT1 SIGLEC1 SIGLEC10 SIRPB1 SIRT1 SIT1 SKAP2 SLAMF1 SLAMF7 SLC39A5 SLITRK1 SMOC2 SMPD3 SMPDL3A SNCA SNX15 SOD3 SPART SPINK2 SPINK4 SPINT2 SPON1 SPRED2 SPRY2 SRPK2 SSBP1 ST13 ST8SIA1 STAT2 STX5 STX7 STX8 SULT2A1 SUMF1 SUSD5 SYAP1 TANK TBC1D5 TBCA TCN1 TERF1 TF TFF2 TGFA TGFB1 TGFBR1 TGOLN2 THSD1 TIMP3 TIPE2 TLR1 TLR3 TLR4 TNF TNFAIP8 TNFRSF11A TNFRSF11B TNFRSF13B TNFRSF13C TNFRSF14 TNFRSF17 TNFRSF4 TNFSF10 TNFSF11 TNFSF12 TNFSF13 TOP2B TP53BP1 TP53I3 TPD52L2 TPP1 TPSAB1 TPSG1 TPT1 TRAF2 TRAF3 TREM2 TREML1 TRIM21 TRIM5 TSC1 TSPYL1 TTR TXN TYRP1 UBE2Z UBXN1 UNC5D UROD VAMP8 VASH1 VASP VEGFA VEGFB VEGFD VNN1 VTI1A WAS WASL WFIKKN2 WNT9A XIAP YTHDF3 YWHAQ YY1 ZBP1 ZNF174

Column: 13195_2025_1951_MOESM2_ESM.xlsx-ST3-Supplementary_Table_3_Individua_ProSig_protein_Cox_proportional_hazard_models_and_Schoenfeld_residuals; 13195_2025_1951_MOESM2_ESM.xlsx-ST6-Supplementary_table_6_The_associations_between_ProSig_proteins_and_ProSig_with_global_and_regional_image-derived_brain_volumes; 13195_2025_1951_MOESM2_ESM.xlsx-ST7-Unnamed_1; 13195_2025_1951_MOESM2_ESM.xlsx-ST8-Unnamed_1
Genes (20): AGER APOE C7 CD276 CDON CHRDL1 CXCL17 CXCL9 ERBB3 IL17D LAMA4 LMOD1 LRIG3 MEPE SFRP4 SOD3 SUSD5 TNFRSF11B TNFSF13 WNT9A

Column: 13195_2025_1951_MOESM2_ESM.xlsx-ST9-Supplementary_Table_9_Mendelian_randomization_estimates_of_causal_effects_of_ProSig_proteins_on_Alzheimer_s_disease_and_all-cause_dementia_risk
Genes (17): AGER APOE C7 CD276 CDON CXCL17 CXCL9 ERBB3 IL17D LAMA4 LRIG3 MEPE SFRP4 SOD3 TNFRSF11B TNFSF13 WNT9A

Column: 13195_2025_1951_MOESM2_ESM.xlsx-ST10-Supplementary_Table_10_Pearson_correlation_coefficients_between_ProSig_proteins_and_all_measured_inflammatory_plasma_proteins
Genes (19): AGER C7 CD276 CDON CHRDL1 CXCL17 CXCL9 ERBB3 IL17D LAMA4 LMOD1 LRIG3 MEPE SFRP4 SOD3 SUSD5 TNFRSF11B TNFSF13 WNT9A
